Paper: PMC10927816
Gene lists read by software from the paper's tables and supplementary files (Rummagene). Names were converted to human gene symbols, whatever the organism studied; row order is not kept.

Column: 432_2024_5626_MOESM10_ESM.xls-Sheet1-Table_S3_Genes_associated_with_breast_cancer_prognosis_selected_by_Univariate_Cox_regression_analysis
Genes (62): ACSL5 FCMR GMFG CD3D CHST10 ADPRM CD74 CD2 ADORA3 FKBP5 GZMM FCGBP CD27 CLEC10A GZMA HLA-DPB1 GZMK GNAI2 CXCR3 CCDC69 APOBEC3C CARMIL2 DSTN AKNA CARD11 ARHGAP9 HCLS1 GLIPR1 CD3E CCND2 HLA-DMA CTSW DHX58 C1R CD1C CRTAM APOL3 APOL4 CST7 C16orf54 CD1E HLA-DQB1 COPZ1 CIITA HCST BST2 GPSM3 CCL22 H1-0 CXCL1 EMP3 DTX1 CD5 CD37 C1RL ARHGAP25 GRAP2 C2CD2 CD48 CD40LG CD69 GPR132

Column: 432_2024_5626_MOESM10_ESM.xls-Sheet1-Unnamed_6
Genes (55): PEX7 PRAM1 SLC43A2 LTF SIT1 PPP1R16B PIM2 SNAI3 NLRC3 TRAT1 TNIP1 PARP12 TNFRSF13C IL7R TESPA1 PLD4 MOB3C NPC2 LSP1 UBA7 JCHAIN TGFB1 NUB1 LGALS9 WNT7B NFKBIA HLA-DQB2 SH2D2A ISG20 PARVG HLA-DRB1 PPM1M NR1H3 STAT5A PROM2 NFAM1 NCOR2 HLA-DRB5 PRKCB LYSMD2 JAK2 RASAL3 SLC8B1 PAPLN TCN1 TBC1D10C SDC3 HSPA2 TRIM21 JAML LST1 PPA2 SPN KLRB1 ITGAX
